Paper: PMC9915838
Source: Rummagene, which extracts columns of genes from supplementary tables. Genes are given as human symbols even where the study used another organism, and not in the table's order.

Column: media-1.xlsx-Table_2-gene
Caption: 9 families met quality standards necessary for research exome sequencing at the Broad Institute (**Supplementary Data Table 1**)  Supplementary Table 1: DNA concentration and volume available for samples consented for research exome sequencingSupplementary Table 2: All HiPPo filtered variants following research exome sequencing of 27 individuals in 9 families
Genes (151): CCDC15 GUK1 PCDHB7 DSPP CIDEC ITGB4 INTS1 GSE1 SCD5 TRPM4 XRCC3 COMT CORO1B TMEM182 IL1RAPL2 ACADVL ULK4 TSLIG3C AP3M2 NFYB MFSD12 SRSF4 PKD1L3 MDN1 XBP1 MYL5 CHDH LMAN1L PPP1CB PTH2R KLF18 HLA-DRB5 PLD2 APBA1 KRTAP5-11 CFI CEP170 ACSF2 TCHH SPO11 ARHGAP42 CARM1 JAG2 ADGRB2 WFDC2 TTN FBXL19 RSPO4 BCLAF1 ADGRE1 MYO7A ZNF778 TOR2A DPYD CRNN CARD19 VTI1B STEAP1B UBR5 ZNF91 KBTBD12 AFF3 CACNA1F IARS2 SDCCAG8 ODR4 KRT71 SLC35G1 CLSTN3 VEGFA RESF1 FBXO6 POLE FMO3 DIAPH1 CCDC149 FOXB2 PABIR2 EP300 DNAH8 CELSR1 MOCS2 KLHL12 ZFC3H1 RGPD4 PLD3 ZZEF1 EPGN FCHO2 EGFL7 PPP4R3B RALGAPA1 LARP1B SLC24A4 HMGB1 GPHN KLC2 FAM135A FAN1 TENT4B MTIF3 EXOC7 PLEC KIFC3 VWA2 PCDH17 GOLGA8T CTC1 SCRIB DPYSL3 FAT4 PACSIN2 RPS6KA3 CPLANE1 PCDHGA4 MOCOS SPEG COL12A1 SMDT1 CR1L SACS KMT2A PPP3CB HMGCR USP53 KRT82 AQP12A KRTAP13-1 MUC6 TREX1 MYO7B LRRC56 POLR1E PIP5K1A RRBP1 CILP IQCJ-SCHIP1 MTUS2 TSC22D3 CHAMP1 ZNHIT2 OGDH NIPBL POLR3E SAMD5 MSH3 ABCC8 PLEKHH3 RNH1 C4orf50 GRM5
